Gene lists read by software from the paper's tables and supplementary files (Rummagene). Names were converted to human gene symbols, whatever the organism studied; row order is not kept.

Genes (11): ABCE1, AKT1, CWC22, DHX34, ICE1, MOV10, NBAS, SMG1, SMG6, UPF1, UPF2
Column: EMBJ-42-e114378.nxml--Protein
Caption: Core NMD factors SMG**1**  Factors involved in nonsense‐mediated mRNA decaySMG1SMG8/9UPF1UPF2UPF3A/BSMG5/7SMG6DHX34NBASMOV10RUVBL1/2ICE1GIGYF2/EIF4E2AKTCWC22ABCE1

Paper: PMC10548175
